Paper: PMC7150197
Gene lists read by software from the paper's tables and supplementary files (Rummagene). Names were converted to human gene symbols, whatever the organism studied; row order is not kept.

Column: main.nxml--Cytokine
Caption: Cytokines are secreted signaling molecules involved in cell–cell communication in a complex biological system (**Table 3.11**)  Major Sources, Cellular Targets, and In Vivo Effects of Select Mouse CytokinesaIFN-α, IFN-βIFN-γIL-1α, IL-1βIL-2IL-3IL-4IL-5IL-6IL-7IL-8IL-9IL-10IL-11IL-12IL-13IL-14IL-15IL-16IL-17IL-18GM-CSFTNFTGF-β
Genes (14): IL10, IL11, IL13, IL15, IL17A, IL18, IL2, IL3, IL4, IL5, IL6, IL7, IL9, TNF
